Paper: PMC8050063
Gene lists read by software from the paper's tables and supplementary files (Rummagene). Names were converted to human gene symbols, whatever the organism studied; row order is not kept.

Column: 41467_2021_22266_MOESM18_ESM.xlsx-S_Table_15-Unnamed_14
Caption: in snATAC-seq data. The full table including nearest genes is provided in Supplementary Data **15**  Supplementary Data 15
Genes (184): A1CF A4GALT ABCC10 ACVR2A ACVR2B AFF4 AFG2B AKR1A1 ANXA9 AP5B1 APOM ASTN2 ATF1 ATRIP ATXN7 ATXN7L2 BANF1 BCAR3 BCAS1 BCAS3 BDH2 BRD3 CASP9 CCDC158 CCDC51 CDC14A CDK10 CELSR2 CEP170 CHAC1 CHD9 CISD2 CLIC1 CTCFL CYP24A1 DAB2 DDR1 DDX1 DEPTOR DHRS11 DNAJC16 DYNLRB1 EDEM2 EPB41L3 ERI1 ETV5 EXOG FAM47E FAM47E-STBD1 FAM53B FANCA FBXL20 FGFR4 FNBP4 GAB2 GABPB2 GATM GRB7 GTF3C2 HGFAC HLA-B HNRNPR HOXD3 HSPA4 HSPB7 IGF1R IKZF3 IMP3 IRF5 ITIH4 KAT5 KBTBD2 KLHDC7A LACTB LARP4B LMAN2 LPA LRP2 MAFF MAMSTR MAN2C1 MANBA MAP3K11 MBD5 MED1 MFHAS1 MINDY1 MPIG6B MRPL33 MRPS21 MRTFA MTX1 MXD3 MYO19 NCOA6 NDUFS3 NFATC1 NFE2L2 NFKBIL1 NRBP1 NRG4 NUDT19 NUPR1 OPRL1 OVOL1 PCK1 PDILT PGAP3 PIGW PIP5K1B PLA2G6 PLEKHO1 PLXNB1 PPDPF PPP1R18 PPP1R1B PRAG1 PRKAG2 PRMT7 PROCR PRRC2C PSD4 PSMA5 PSMD6 R3HDM2 RELA RERG RHOA RHOC RMDN1 RPS27L RREB1 SENP2 SETBP1 SFMBT1 SGF29 SH2B1 SH3YL1 SHROOM3 SIN3A SIPA1 SIPA1L3 SLC17A1 SLC22A2 SLC34A1 SLC60A1 SLC6A13 SLC7A6 SLC7A9 SMAD3 SMG6 SORBS1 SORT1 SPATA2L SPIRE2 SPTBN1 STC1 STYXL1 SYPL2 TANC1 TCEA2 TDRD12 TESK2 TFCP2L1 TFDP2 TFEB TMEM120A TNPO3 TPRKB TUFM UBAP2 UBE2D3 UBE2Q2 UMOD UNCX VARS2 VPS45 VPS9D1 WDR37 ZFP36L2 ZNF540 ZNF568 ZNF641 ZPBP2
